Paper: PMC7004454
Source: Rummagene, which extracts columns of genes from supplementary tables. Genes are given as human symbols even where the study used another organism, and not in the table's order.

Column: cir-141-387-s002.xlsx-Table_S2-Unnamed_0
Genes (56): PLN, ABCC9, ACTC1, ACTN2, ACTA1, LDB3, LAMP2, VCL, DSG2, MYH6, DES, NPPA, JUP, CRYAB, PDLIM3, ANKRD1, MYBPC3, TMPO, SCN5A, RBM20, PRDM16, CASQ2, NEXN, SGCB, TTN, LAMA2, FKTN, DMD, BAG3, ILK, LAMA4, MYL2, DSP, TBX20, CSRP3, TBX5, DOLK, GATAD1, EMD, DSC2, ZBTB17, TCAP, SGCD, TXNRD2, PKP2, DNAJC19, TPM1, CAVIN4, MYH7, MYPN, TNNT2, TNNI3, TNNC1, LMNA, NKX2-5, RAF1

Column: cir-141-387-s002.xlsx-Table_S3-Unnamed_4
Genes (53): SCN5A, TBX20, ACTN2, LAMA4, TPM1, NEXN, ACTA1, BAG3, TNNI3, PKP2, GATAD1, PDLIM3, ILK, VCL, ANKRD1, DMD, SGCB, CSRP3, DES, DOLK, MYH6, CRYAB, TXNRD2, MYH7, TCAP, TMPO, ABCC9, MYL2, DSP, MYBPC3, LMNA, EMD, NPPA, NKX2-5, TBX5, LAMP2, RBM20, LDB3, LAMA2, CASQ2, TNNC1, RAF1, JUP, CAVIN4, DSC2, TNNT2, FKTN, MYPN, PRDM16, ZBTB17, TTN, DSG2, SGCD

Column: cir-141-387-s002.xlsx-Table_S4-Unnamed_4
Genes (53): MYPN, CRYAB, MYH7, CSRP3, PRDM16, FKTN, JUP, BAG3, LMNA, DMD, EMD, VCL, TBX5, SGCB, RAF1, ACTN2, ANKRD1, CASQ2, SGCD, RBM20, TBX20, DSP, TXNRD2, ZBTB17, PKP2, NKX2-5, CAVIN4, TNNI3, LAMP2, TNNT2, SCN5A, DOLK, ACTA1, NEXN, MYL2, DSC2, PDLIM3, LAMA4, GATAD1, TPM1, NPPA, LAMA2, MYH6, ILK, ABCC9, TMPO, DSG2, TTN, PLN, TCAP, LDB3, DES, MYBPC3

Column: cir-141-387-s002.xlsx-Table_S5-Unnamed_0
Genes (16): JUP, DSC2, DES, LMNA, SCN5A, CRYAB, TPM1, MYBPC3, DSP, TTN, ACTN2, TNNT2, DSG2, TNNI3, MYH7, PKP2

Column: cir-141-387-s002.xlsx-Table_S6-Unnamed_0
Genes (31): RBM20, PLN, LAMP2, EMD, TNNI3, TNNC1, DSP, DSG2, CSRP3, TNNT2, LMNA, ACTN2, MYH6, DSC2, NEXN, SGCD, LDB3, ABCC9, CRYAB, MYH7, CASQ2, PKP2, TPM1, ACTC1, TTN, MYL2, TCAP, LAMA4, MYBPC3, DES, VCL

Column: cir-141-387-s002.xlsx-Table_S7-Unnamed_0
Genes (33): TNNC1, TCAP, MYBPC3, DOLK, RBM20, MYH7, LMNA, PKP2, DSG2, ILK, NEXN, RAF1, MYH6, CASQ2, DMD, MYPN, LDB3, BAG3, ACTN2, DES, PRDM16, TNNT2, GATAD1, LAMA4, TTN, SCN5A, ABCC9, VCL, DSC2, ACTC1, DSP, TPM1, PLN

Column: cir-141-387-s002.xlsx-Table_S8-Unnamed_0; cir-141-387-s002.xlsx-Table_S9-Unnamed_0; cir-141-387-s002.xlsx-Table_S10-Unnamed_0
Genes (55): PDLIM3, TBX5, TBX20, VCL, TXNRD2, ACTA1, SGCB, DES, DOLK, TNNC1, CAVIN4, ACTN2, LMNA, PRDM16, ILK, TPM1, DSP, ABCC9, JUP, LAMA4, FKTN, TCAP, TNNT2, ZBTB17, NEXN, DMD, CSRP3, NPPA, NKX2-5, ACTC1, CASQ2, BAG3, MYL2, ANKRD1, LAMA2, DSG2, MYBPC3, LDB3, TMPO, LAMP2, MYH7, TNNI3, MYH6, DNAJC19, RAF1, CRYAB, GATAD1, SCN5A, DSC2, TTN, EMD, PLN, SGCD, PKP2, MYPN
